Paper: PMC6258722
Gene lists read by software from the paper's tables and supplementary files (Rummagene). Names were converted to human gene symbols, whatever the organism studied; row order is not kept.

Column: Data_Sheet_1.docx-1-Gene_Name; Data_Sheet_2.xlsx-Significant_T1D_eQTLs_CoDeS3D-Unnamed_3
Caption: Single nucleotide polymorphisms associated with T**1**  Click here for additional data file
Genes (213): LONRF2, THOC7, MSI1, TMEM170A, F13B, RBMS3, HLA-DPA1, DSCAM, PSMD3, BCAR1, LRRK2, MICB, ANKRD55, NPAT, ABO, IGF2, BRD7, STRN4, ERAP2, JMJD1C, FLOT1, DAG1, TXNL4B, AFF3, COQ5, DOCK3, UBAC2, PLXNA3, MRPL4, CNTN1, CTSH, PGM1, HLA-DMB, DNAJC27, RAC2, UBAC1, ETS2, SYNGAP1, PSORS1C1, TUFM, SDC1, KCNAB3, PDE1B, SUOX, RARG, ICAM5, ZMAT5, MAPK14, WDR7, THSD4, TMLHE, RNF39, ORMDL3, ACLY, APOBR, ELF2, ZNF644, MSH5, TMEM80, ASCC2, CD226, LAT, VARS2, MTMR3, USP40, NCOA1, EFS, RAB39B, C2, MED24, JUP, SULT1C2, LMO7, SLC6A17, DOK6, HLA-DQB1, F8, MAP3K9, HLA-DOB, RNF5, CTLA4, ARHGAP42, PRKD2, SLC1A3, PRICKLE2, ALDH2, SLC1A5, TYK2, GALNT11, RAB3GAP2, CDC37, HLA-DQA2, ATG16L1, SMARCE1, MICA, SRPK1, PLXNA2, TAP2, GPANK1, RELT, CCR7, IKZF4, HHAT, ATF6B, NFATC2IP, EIF3F, RMI2, HLA-DRB1, LNPEP, HOXA5, SLC37A1, CENPW, TSPAN2, NUP93, RBM6, RNF10, MAMSTR, UBE2E3, P4HA2, RASIP1, IZUMO1, PPP1R18, SORBS2, HPSE2, HLA-E, CAMTA1, ERBB2, MSL1, SSR2, CHAF1A, SGF29, FUT2, DXO, AACS, CLEC2B, CLSTN2, STARD3, LEMD3, SBK1, RPS5, AGER, IER3, NOTCH4, BTN3A2, ADO, ATP2A1, SLC22A5, POP5, ADAMTS7, CENPP, SULT1A1, CCDC92, BRCC3, ERAP1, RNF123, HLA-DMA, AP3B1, RASGRP1, USP20, SORBS1, TCF12, DYNLL1, CFDP1, FLRT3, TRIM26, ZPBP2, PDE4DIP, ATXN2L, TNFSF15, PHTF1, SKIC2, CCHCR1, PTEN, CLIC1, ADCY3, KMT5B, SNAPC4, GNAO1, KLRF1, FUNDC2, SMAD3, SMCHD1, SH2B1, APEH, PSD3, KLRB1, C1QTNF6, GSDMB, TIAM1, PGAP3, SKAP2, MAGI3, PRAM1, RAB5B, ERBB4, EVC, VSX1, PHACTR2, RABEP2, SLC8A1, UNC5C, AAGAB, ZNF25, GRM4, RBPJ, GPR35, AMT, PDK1, QRICH1, HLA-DQB2, SAMD12, BLTP1, GSDMA

Column: Data_Sheet_2.xlsx-T1D_associated_SNPs_from_GWAS-Unnamed_13
Caption: and 66 trans-eQTLs, at an FDR of q < 0.05 for SNPs associated with T**1**  Click here for additional data file
Genes (103): IL5, LMO7, UBASH3A, MAGI3, IL2RB, IFIH1, AFF3, F13B, BTNL2, SBK1, STAC, SUOX, ERBB3, CARD9, CAPSL, TRIM31, HLA-B, PTPN2, RASGRP1, INS, NKX2-3, TENM3, LRRK2, CENPW, NAA25, CYTL1, TNFRSF6B, ALCAM, SH2B3, GLRA3, PRKCQ, ANKRD55, SORBS1, IL2, GPR35, CD40LG, HLA-DRB1, IL2RA, IKZF3, ZNF365, TNFSF15, CTSH, TNFRSF11B, FNBP1, ERBB4, JAK2, ADAD1, TYK2, PGM1, GLIS3, ZMIZ1, RBMX, FOSL2, CD69, IL7R, MAPK14, ABO, TNFSF18, FUT2, CLEC16A, CRB1, IL12B, PSMG1, ERAP2, NRG3, CNTNAP2, ATG16L1, HLA-C, EIPR1, ADGRL2, PHACTR2, CUX2, BCL2L15, DAG1, EFNB2, ADCY7, C1QTNF6, SLC25A36, IL27, ATXN2L, CD226, PTPN13, IL21, ANKRD30A, NOD2, FCRL3, SMAD3, IL10, PDK1, IKZF4, PTPN22, BACH2, IL18R1, COBL, QRFPR, TAP2, RNLS, LURAP1L, PTGER4, IL23R, LPAR3, CTLA4, ORMDL3
